Source: Rummagene, which extracts columns of genes from supplementary tables. Genes are given as human symbols even where the study used another organism, and not in the table's order.

Genes (6): CYP1A2, CYP2B6, CYP2C19, CYP2C9, CYP2D6, CYP3A4
Column: 40264_2020_Article_983.nxml--Enzymatic_target
Caption: where they received the cocktail orally (time 0) in a dosage shown in Table **1**  Formula of the “Geneva cocktail” and comparison with usually prescribed therapeutic dosagesCYP1A2CYP2B6CYP2C9CYP2C19CYP2D6CYP3A4P-glycoprotein

Paper: PMC7575470
